Paper: PMC10280926
Source: Rummagene, which extracts columns of genes from supplementary tables. Genes are given as human symbols even where the study used another organism, and not in the table's order.

Column: 12915_2023_1619_MOESM3_ESM.pdf-1-DEUP_1
Caption: [67]. The content of the glass sponge proteinaceous plugged junction remains to be determined [**3**]  Additional file 3: Survey of candidate genes for epithelia, multicilliogenesis, signaling pathways, transcription factors, neuro-sensory functions, biosilicification. Table S9. Blastp search of proteins involved in bilaterian epithelial functions. Figure S7. Domain prediction of integrins and of laminins. Table S10. Blastp search concerning proteins involved in bilaterian multiciliogenesis. Table S11. Blast Search of core genes involved in three main ancestral signalling pathways. Table S12. Blastp search results concerning G-proteins. Table S13. Blastp search and protein domain analyses concerning basic Helix Loop Helixtranscription factors. Figure S8. Phylogenetic relationships among bHLH Transcription factors. Figure S9. Phylogenetic position of Oopsacas bHLH-PAS Transcription factors. Table S14. Blastp search, domain and phylogenetic analyses performed on various transcription factor types. Figure S10. Domain Prediction of HD transcription factors. Figure S11. Phylogenetic positions of Oopsacas Homeobox Transcription factors of the ANTP class. Table S15. Survey of candidate genes for photoreception. Table S16. Blastp search for proteins involved in chemical signaling. Table S17. HHMER searches in O. minuta for voltage gated ion channels. Figure S12. Diversity and phylogenetic positions of Oopsacas calcium channels. Figure S13. Phylogenetic positions of Oopsacas potassium channels. Table S18. Blastp search of proteins involved in bilaterian synapses. Table S19. Results of HMMER searches for SNARES proteins. Table S20. Blast P search of proteins involved in silica biogenesis. Table S21. List of sequences used for phylogenetic analyses of silicatein and cathepsin
Genes (11): FOXJ1 PCNT CPAP CEP63 MCIDAS E2F4 CEP152 PLK4 CCNO SASS6 STIL
